Paper: PMC3420815
Gene lists read by software from the paper's tables and supplementary files (Rummagene). Names were converted to human gene symbols, whatever the organism studied; row order is not kept.

Column: v1.xml-Table_I-Syndrome
Genes (6): NF1, SDHAF2, SDHB, SDHC, SDHD, VHL

Column: v1.xml-Table_I-Causativegene
Genes (7): NF1, RET, SDHAF2, SDHB, SDHC, SDHD, VHL
